Paper: PMC10798590
Gene lists read by software from the paper's tables and supplementary files (Rummagene). Names were converted to human gene symbols, whatever the organism studied; row order is not kept.

Column: tpa-108-430-s001.pdf-1-ID
Genes (9): ACTB, ANXA2, ANXA2R, CD3D, CD3E, CD3G, CD8A, CD8B, GAPDH
